Gene lists read by software from the paper's tables and supplementary files (Rummagene). Names were converted to human gene symbols, whatever the organism studied; row order is not kept.

Genes (25): ASXL1, BCL2, CD79B, CREBBP, DNMT3A, DUSP2, ID3, IDH2, JAK2, KIT, KMT2D, KRAS, MYD88, NRAS, PIM1, PTPN11, RUNX1, SF3B1, SMARCA4, SRSF2, TET2, TP53, U2AF1, WT1, ZRSR2
Column: 42003_2024_7293_MOESM4_ESM.xlsx-Supplementary_Table_S11-Unnamed_1

Genes (13): ASXL1, DNMT3A, EP300, ID3, IDH2, MYC, MYD88, RPTOR, RUNX1, SMARCA4, SRSF2, TET2, TP53
Column: 42003_2024_7293_MOESM4_ESM.xlsx-Supplementary_Table_S12-Unnamed_2

Genes (547): ABCG2, ACACA, ACTL6A, AIMP2, AIPL1, AKAP8, AKT1, AKT1S1, AMBRA1, ANKS1A, AP1B1, AP2B1, APEX1, APP, AR, ARHGEF2, ARID1A, ARID1B, ARID2, ARIH2, ARL6IP5, ASH2L, ATG7, ATP2A2, ATP5F1C, ATP5MF, ATXN1, ATXN10, AXIN1, BAD, BAG2, BAG3, BAG4, BAG5, BAK1, BANP, BAP1, BAX, BBC3, BCAP31, BCL2, BCL2L1, BCR, BECN1, BEND7, BHLHE40, BID, BIK, BIN1, BMX, BOLA2-SMG1P6, BRAF, BRCA1, BRCA2, BRD3, BRD7, BTBD2, C22orf39, C3orf62, CALR, CARNMT1, CASP6, CAT, CBFB, CBX5, CCAR2, CCDC106, CCDC8, CCK, CCKBR, CCNK, CCNL1, CCT2, CCT3, CCT4, CCT5, CCT6A, CCT7, CD244, CD33, CDC73, CDH1, CDK2, CDK4, CDK6, CDKN1A, CDKN2A, CEBPB, CEBPZ, CEP57, CFTR, CHAT, CHEK2, CIP2A, CIRSR, CISD2, CLK2, COP1, COPG1, COPS2, CREB1, CREB5, CREBBP, CRK, CSE1L, CSF2RB, CSNK2A1, CSNK2A2, CTNNB1, CTPS1, CXXC1, CYSRT1, CYTH2, DDR1, DDX17, DDX20, DDX24, DDX5, DEPTOR, DHX15, DLST, DMWD, DNAJB1, DNAJC7, DNMT3L, DOCK8, DPF2, DPF3, DPM1, DR1, DROSHA, DUSP26, DVL2, DVL3, DYRK1B, EEF1G, EFHC2, EFTUD2, EGFR, EIF4EBP1, ELF2, EP300, EP400, EPHA2, ERBB2, ERBB4, ESR1, ESR2, ETS2, EWSR1, EZH2, FADD, FAM222B, FANCA, FBXO11, FBXO17, FBXW7, FBXW8, FGFR2, FGFR3, FGFR4, FH, FHL2, FKBP8, FLNA, FOXK2, FOXO1, FOXO3, FOXP3, FRS2, FRS3, FUS, FXR1, FXR2, G3BP1, GAB1, GAB2, GANAB, GATA2, GCC1, GCN1, GMNN, GOLGA6L9, GRB2, GRB7, GSK3B, GSN, GTF2B, GTF2H1, GTF3C3, GTF3C4, GUCD1, H2AX, H3-3A, H4C1, HADHB, HDAC1, HDAC2, HDAC6, HELLS, HEXIM2, HGS, HIF1A, HIPK1, HIPK2, HMGB1, HMGB2, HNRNPC, HNRNPK, HNRNPUL1, HOXA1, HRAS, HSPA1L, HSPA9, HSPB1, HTATSF1, HTT, HUWE1, IFI16, IFNAR2, IGF1R, IGF2BP2, IKBKB, INSR, IP6K2, IPO4, IPO8, IPO9, IQGAP2, IRAK2, IRAK4, IRF3, IRF5, JMJD6, KAT2B, KAT5, KAT8, KDM1A, KDM6A, KHDC4, KITLG, KLF15, KMT2E, KPNA2, KPNA4, KRT1, KRT40, KRT75, KRTAP10-6, KRTAP10-8, KRTAP26-1, LAMA4, LAMP2, LAMTOR1, LAMTOR4, LAMTOR5, LARS1, LEPR, LMNA, LMO4, LRPPRC, LUC7L2, MAGEA2, MAGEC2, MAP1B, MAP7D1, MARS1, MCM7, MDFI, MED1, MEOX2, MET, MIF4GD, MKRN1, MLH1, MMS19, MPL, MSGN1, MSH6, MT1A, MTOR, MYB, MYBBP1A, MYF5, NAP1L1, NBN, NCOA1, NCOA3, NCOA6, NCOR1, NCOR2, NDUFS2, NEK7, NFKBID, NFYA, NFYB, NHLH1, NKAP, NLRP1, NOC2L, NOL3, NONO, NOP56, NPM1, NR0B2, NR4A1, NRDC, NTAQ1, NUAK1, NUCLEOLIN, NUMB, NUP133, NUP93, OBSL1, OGT, OLA1, OLIG3, OPA1, OSBPL3, OTUB1, OTX1, PAGR1, PARP1, PAXIP1, PBK, PBRM1, PDCD1, PDGFRB, PDS5B, PECAM1, PEX26, PHB1, PHF10, PIAS1, PIAS2, PIAS4, PICK1, PIK3R1, PIK3R2, PIK3R3, PIN1, PIP5K1A, PLCG1, PLK1, PMAIP1, PMP22, POLE, POLR2A, POLR2B, POU3F2, PPIF, PPP1CC, PPP1R13L, PPP2R1A, PPP2R5C, PREX1, PRKCA, PRKCD, PRMT5, PRPF40A, PRPF6, PSMA1, PSMA3, PSMC1, PSMC3, PSMD2, PSME3, PTK2, PTPN1, PTPN14, PXN, RAB1A, RAB7A, RAF1, RAP1GDS1, RASSF2, RBBP5, RBM17, RBPJ, RCHY1, RELA, REP15, RFC4, RFWD3, RGL3, RHOA, RIN1, RING1, RNF4, RNPS1, RPIA, RPL5, RPP30, RPS19, RPS3, RRAGA, RRAGC, RUNX3, RUVBL1, RYBP, S100A1, S100A11, S100A2, S100A4, S100A5, S100A6, S100B, S100P, SAFB, SARM1, SDCBP, SDCBP2, SDF4, SETD1A, SETD7, SETDB1, SF3B2, SF3B6, SFN, SGTA, SGTB, SH2B1, SH3GLB1, SIAH1, SIN3A, SIN3B, SIRT1, SIRT6, SKP1, SKP2, SMAD2, SMAD3, SMARCA5, SMARCB1, SMARCC1, SMARCC2, SMARCD1, SMC2, SMC4, SMG5, SMYD2, SNAI1, SNIP1, SNRNP200, SNRNP35, SNRPC, SNRPN, SNW1, SOD1, SOX4, SP1, SP100, SPAG5, SPOP, SPOPL, SPRED1, SQOR, SQSTM1, SREBF2, SRPK1, SRPK2, SRRM4, SRSF1, SRSF2, SRSF3, SRSF5, SS18, STAP2, STIP1, STUB1, SUCLG1, SUMO1, SUV39H1, SYVN1, TAL1, TARDBP, TBX21, TCF12, TCF3, TCF4, TCL1A, TCP1, TEAD2, TEAD4, TEKT5, TEPSIN, TERT, TET2, TFAP2A, TFPT, TGFBR2, TIPE1, TK1, TLE1, TLR2, TLR4, TNFRSF13B, TOE1, TOP1, TP53, TP53BP1, TP53BP2, TP63, TP73, TPT1, TRA2B, TRIM24, TRIM28, TRIM32, TRIP12, TRRAP, TUBA4A, TWIST1, TXN, U2AF1, U2AF2, UBC, UBE2I, UBE3A, UBQLN1, UBTF, UCHL1, UHRF1, UHRF2, USP42, USP7, VCAM1, VDR, VPS37C, VRK1, WDR5, WFS1, WRN, WT1, WTAP, WWTR1, XPO1, XPO5, YWHAG, YWHAZ, ZBTB1, ZBTB17, ZNF35, ZNF417, ZNF420, ZNF513, ZRANB1
Column: 42003_2024_7293_MOESM4_ESM.xlsx-Supplementary_Table_S13-Group

Genes (1978): AADACL3, AAMDC, ABCB1, ABCB11, ABCB4, ABCB5, ABCC3, ABCC4, ABCG2, ABI1, ABL1, ABL2, ABR, ABRAXAS1, ACE, ACKR3, ACP1, ACSL1, ACSM2A, ACSS2, ACTA2, ACTB, ACTG1, ACVR1, ACVR1B, ACVR2A, ADAMTS20, ADAMTS6, ADAMTSL3, ADCY3, ADGRA2, ADGRB3, ADI1, ADM2, AFDN, AFF1, AFF3, AFF4, AFG3L2, AGMO, AGO1, AGO2, AGTR1, AIP, AJAP1, AJUBA, AKAP7, AKAP9, AKT1, AKT2, AKT3, ALB, ALDH2, ALK, ALOX12B, AMELY, AMER1, AMFR, AMPD3, AMPH, AMTN, ANKFN1, ANKRD1, ANKRD11, ANKRD26, ANKS1B, ANO3, ANTXR1, ANXA3, AOX1, APC, APCDD1, APH1A, APLNR, APOB, APOBEC3G, AR, ARAF, ARAP2, ARFRP1, ARHGAP26, ARHGAP35, ARHGEF12, ARHGEF18, ARHGEF28, ARID1A, ARID1B, ARID2, ARID3A, ARID3B, ARID3C, ARID4A, ARID4B, ARID5A, ARID5B, ARNT, ASB8, ASH2L, ASMTL, ASNS, ASPSCR1, ASXL1, ASXL2, ATF1, ATIC, ATM, ATP11A, ATP1A1, ATP1B3, ATP2B2, ATP2B3, ATP2C2, ATP6AP1, ATP6V1B2, ATP6V1F, ATP7B, ATP8B1, ATR, ATRN, ATRX, ATXN2, ATXN3, ATXN7, AURKA, AURKB, AURKC, AXIN1, AXIN2, AXL, AZU1, B2M, BABAM1, BABAM2, BACH1, BACH2, BANF1, BANK1, BAP1, BARD1, BBC3, BCL10, BCL11A, BCL11B, BCL2, BCL2A1, BCL2L1, BCL2L11, BCL2L12, BCL2L14, BCL2L2, BCL3, BCL6, BCL7A, BCL9, BCLAF1, BCOR, BCORL1, BCR, BDP1, BEND2, BEND3, BEX2, BFAR, BFSP1, BIRC2, BIRC3, BIRC5, BLM, BLNK, BMP4, BMPR1A, BRAF, BRCA1, BRCA2, BRCC3, BRD3, BRD4, BRINP2, BRINP3, BRIP1, BRSK1, BTG1, BTG2, BTK, BTLA, BUB1B, C11orf65, C3orf70, C8orf34, CA10, CA8, CACNA1D, CAD, CADM2, CALD1, CALML4, CALR, CAMTA1, CANT1, CARD11, CARM1, CARS1, CASP3, CASP8, CASR, CBFA2T3, CBFB, CBL, CBLB, CBLC, CBR3, CCBE1, CCDC174, CCDC6, CCDC60, CCDC66, CCDC77, CCDC92, CCKAR, CCN6, CCNB1IP1, CCNB3, CCND1, CCND2, CCND3, CCNE1, CCNG2, CCNQ, CCT6B, CCT7, CD19, CD22, CD247, CD274, CD276, CD28, CD36, CD40, CD58, CD70, CD74, CD79A, CD79B, CDC25C, CDC42, CDC45, CDC50A, CDC6, CDC7, CDC73, CDCA5, CDH1, CDH11, CDH12, CDH18, CDH2, CDH20, CDH23, CDH4, CDH5, CDH7, CDHR5, CDK1, CDK12, CDK2, CDK4, CDK5, CDK6, CDK8, CDK9, CDKAL1, CDKN1A, CDKN1B, CDKN1C, CDKN2A, CDKN2B, CDKN2C, CDT1, CDX2, CEBPA, CEBPB, CENPA, CENPQ, CEP43, CEP57, CERK, CERKL, CFH, CFTR, CGNL1, CHD1, CHD2, CHD4, CHD5, CHD7, CHEK1, CHEK2, CHFR, CHIC2, CHN1, CHUK, CIC, CIITA, CILK1, CILP, CKS1B, CLDN18, CLDN5, CLEC4D, CLP1, CLPTM1, CLTC, CLTCL1, CMPK1, CMTR2, CNBP, CNOT3, CNTLN, CNTNAP2, CNTRL, COBLL1, COG4, COL11A1, COL1A1, COL28A1, COL2A1, COL4A4, COL5A1, COL6A2, COL7A1, COP1, COPB1, CPS1, CPSF1, CPXM2, CR2, CRBN, CRCT1, CREB1, CREB3L1, CREB3L2, CREBBP, CREM, CRKL, CRLF2, CRTC1, CRTC2, CRTC3, CSDE1, CSF1R, CSF3R, CSMD3, CSNK1A1, CTC1, CTCF, CTLA4, CTNNA1, CTNNB1, CTPS2, CTR9, CTRC, CTTN, CUL1, CUL3, CUL4A, CUL4B, CUX1, CWC22, CXCR4, CYBRD1, CYLD, CYP17A1, CYP19A1, CYP1B1, CYP2B6, CYP2C19, CYP2C8, CYP2D6, CYP3A4, CYP3A5, CYSLTR2, DAG1, DAXX, DAZ1, DCC, DCDC1, DCLK1, DCLRE1C, DCUN1D1, DCUN1D4, DDB1, DDB2, DDIT3, DDR1, DDR2, DDX10, DDX18, DDX31, DDX3X, DDX41, DDX5, DDX6, DEK, DENND2B, DEPDC5, DGCR2, DGKH, DGKK, DHX15, DHX40, DIAPH2, DIAPH3, DICER1, DIDO1, DIP2C, DIS3, DIS3L2, DKC1, DLGAP1, DMC1, DMD, DMXL1, DNAAF11, DNAH7, DNAJB1, DNAJC13, DNAJC8, DNM2, DNMT1, DNMT3A, DNMT3B, DOCK11, DOCK2, DOCK8, DOP1A, DOT1L, DPF3, DPP10, DPP4, DPYD, DPYSL2, DRD2, DROSHA, DSP, DST, DTX1, DTX4, DUSP2, DUSP22, DUSP4, DUSP6, DUSP9, DUX4, DYNC1I1, DYNC2H1, DZIP1L, E2F3, EAPP, EBF1, ECT2L, EDNRB, EED, EEF2KMT, EGF, EGFL7, EGFR, EGLN1, EGR1, EGR2, EIF1AX, EIF4A2, EIF4E, ELAC2, ELANE, ELF3, ELF4, ELK4, ELL, ELN, ELOC, ELP1, ELP2, EME1, EML4, EMSY, ENG, EP300, EP400, EPAS1, EPC1, EPCAM, EPHA2, EPHA3, EPHA5, EPHA7, EPHB1, EPHB2, EPHB4, EPHB6, EPOR, EPS15, ERBB2, ERBB3, ERBB4, ERC1, ERCC1, ERCC2, ERCC3, ERCC4, ERCC5, ERCC6, ERF, ERG, ERGIC2, ERICH1, ERO1B, ERRFI1, ESCO2, ESPL1, ESR1, ESR2, ETAA1, ETNK1, ETS1, ETS2, ETV1, ETV3, ETV4, ETV5, ETV6, EWSR1, EXD1, EXO1, EXOC2, EXOC3, EXOSC6, EXT1, EXT2, EYA2, EZH1, EZH2, EZHIP, EZR, F9, FAAH2, FAAP100, FAAP20, FAAP24, FAF1, FAH, FAM131B, FAM174A, FAM20A, FAM81B, FAN1, FANCA, FANCB, FANCC, FANCD2, FANCE, FANCF, FANCG, FANCI, FANCL, FANCM, FAS, FAT1, FAT3, FAT4, FBXO11, FBXO31, FBXW10B, FBXW2, FBXW7, FCGR2A, FCGR3A, FCRL4, FDPS, FEV, FGD4, FGD6, FGF1, FGF10, FGF12, FGF14, FGF19, FGF2, FGF23, FGF3, FGF4, FGF5, FGF6, FGF7, FGF8, FGF9, FGFR1, FGFR2, FGFR3, FGFR4, FGR, FH, FHIT, FHL3, FIP1L1, FKBP9, FKTN, FLCN, FLI1, FLT1, FLT3, FLT4, FLYWCH1, FMN1, FMNL2, FN1, FNBP1, FNDC1, FNDC3A, FNIP1, FNTB, FOCAD, FOS, FOSB, FOXA1, FOXF1, FOXK1, FOXL2, FOXL2NB, FOXN4, FOXO1, FOXO3, FOXO4, FOXP1, FOXP4, FOXQ1, FOXR2, FREM1, FREM2, FRK, FRS2, FSCB, FSIP2, FSTL3, FSTL4, FUBP1, FURIN, FUS, FYB2, FYN, FZR1, G6PD, GAB1, GAB2, GABRA1, GABRA6, GADD45B, GALNT12, GAS7, GATA1, GATA2, GATA3, GATA4, GATA6, GBA1, GBP3, GDNF, GEMIN2, GEN1, GFI1, GFI1B, GFRAL, GID4, GLG1, GLI1, GLI2, GLI3, GLIPR1L2, GLMN, GMNN, GMPR, GMPS, GNA11, GNA12, GNA13, GNA14, GNAQ, GNAS, GNB1, GOLGA5, GON4L, GOPC, GPAM, GPATCH8, GPC3, GPD2, GPHN, GPNMB, GPR65, GPS2, GRAMD1A, GRAMD1C, GREM1, GRID1, GRID2, GRIK4, GRIN2A, GRM3, GRM8, GSK3B, GSTA2, GSTM5, GSTP1, GSX2, GTSE1, GUCY1A2, GUCY2F, GYPC, H1-2, H1-3, H1-4, H1-5, H2AC11, H2AC16, H2AC17, H2AC6, H2BC11, H2BC12, H2BC17, H2BC5, H3-3A, H3-3B, H3-4, H3-5, H3C1, H3C10, H3C11, H3C12, H3C13, H3C14, H3C15, H3C2, H3C3, H3C4, H3C6, H3C7, H3C8, H4C5, H6PD, HABP2, HAS3, HAVCR1, HAVCR2, HCAR1, HDAC1, HDAC2, HDAC4, HDAC7, HDAC9, HECW1, HELQ, HERC2, HERC5, HERPUD1, HEY1, HFE, HFM1, HGD, HGF, HHIPL2, HIF1A, HIP1, HIPK1, HLA-A, HLA-B, HLA-C, HLA-DMA, HLA-DMB, HLA-DOA, HLA-DOB, HLA-DPA1, HLA-DPB1, HLA-DQA1, HLA-DQA2, HLA-DQB1, HLA-DQB2, HLA-DRA, HLA-DRB1, HLA-DRB5, HLA-E, HLA-F, HLA-G, HLF, HMBS, HMGA2, HNF1A, HNF1B, HNF4G, HNRNPA1, HNRNPA2B1, HNRNPK, HOOK3, HOXA11, HOXA13, HOXA9, HOXB13, HOXC11, HOXC13, HOXD11, HOXD13, HRAS, HS3ST5, HSD11B2, HSD3B1, HSD3B2, HSP90AA1, HSP90AB1, HSPA2, HSPA5, HSPH1, HTRA1, HUWE1, ICOSLG, ID3, ID4, IDH1, IDH2, IDO1, IDS, IFIT1, IFIT2, IFIT3, IFNAR1, IFNAR2, IFNGR1, IFNGR2, IFNL3, IGF1, IGF1R, IGF2, IGF2BP3, IGF2R, IGSF1, IKBKB, IKBKE, IKZF1, IKZF2, IKZF3, IL10, IL10RA, IL15, IL2, IL21R, IL2RA, IL2RB, IL3RA, IL4R, IL6R, IL6ST, IL7R, ING1, ING4, INHA, INHBA, INPP4A, INPP4B, INPP5D, INPPL1, INSIG1, INSR, INSRR, INTU, IPMK, IPPK, IRF1, IRF2, IRF4, IRF8, IRF9, IRS1, IRS2, ISX, ITGA10, ITGA9, ITGB2, ITGB3, ITK, ITPA, ITPKB, JAK1, JAK2, JAK3, JARID2, JAZF1, JMJD1C, JPH3, JUN, JUNB, KAT6A, KAT6B, KBTBD12, KBTBD4, KCNH8, KCNIP1, KCNJ3, KCNJ5, KCNMA1, KCNMB4, KCNQ1, KDM2B, KDM4C, KDM5A, KDM5C, KDM5D, KDM6A, KDM6B, KDR, KDSR, KEAP1, KEL, KHDRBS2, KIAA1217, KIAA1549, KIAA1549L, KIF14, KIF1B, KIF2B, KIF5B, KIT, KIZ, KLC1, KLF2, KLF4, KLF5, KLF6, KLHDC7A, KLHL6, KLK2, KLLN, KMO, KMT2A, KMT2B, KMT2C, KMT2D, KMT5A, KNL1, KNSTRN, KRAS, KRIT1, KRT33A, KSR2, KTN1, L2HGDH, L3MBTL4, LAG3, LAMA2, LAMA4, LAMB4, LAMP1, LARGE1, LARGE2, LARP4B, LASP1, LATS1, LATS2, LAX1, LCK, LCT, LDLR, LEF1, LEPR, LETMD1, LGR5, LIFR, LIG4, LMNA, LMO1, LMO2, LMO3, LOC102723407, LPP, LRBA, LRFN5, LRIG3, LRP1B, LRP2, LRRIQ1, LRRIQ4, LRRK1, LRRK2, LTB, LTBP1, LTF, LTK, LUC7L2, LUZP2, LY9, LYL1, LYN, LYRM4, LYSMD3, LZTR1, LZTS1, MAD2L2, MAF, MAFB, MAGEA1, MAGEB16, MAGEB3, MAGED1, MAGEH1, MAGI1, MAGI2, MAGOH, MALT1, MAML1, MAML2, MAML3, MAN1B1, MAOA, MAP2K1, MAP2K2, MAP2K4, MAP3K1, MAP3K13, MAP3K14, MAP3K2, MAP3K4, MAP3K5, MAP3K6, MAP3K7, MAP3K8, MAP3K9, MAP4K4, MAPK1, MAPK3, MAPK8, MAPKAP1, MARK1, MARK4, MAST1, MAST2, MAX, MBD1, MBD4, MC1R, MCL1, MCM2, MCM3, MCM4, MCM5, MCM6, MCM7, MCM8, MCTS1, MDC1, MDM2, MDM4, MEAF6, MECOM, MED12, MEF2B, MEF2C, MEN1, MERTK, MET, METTL16, METTL23, METTL3, MGA, MGAM, MGMT, MIB1, MINAR1, MITF, MKI67, MKNK1, MLC1, MLH1, MLH3, MLLT1, MLLT10, MLLT3, MLLT6, MMEL1, MMP2, MN1, MNX1, MOB3B, MOV10, MPEG1, MPL, MRE11, MRTFA, MS4A1, MSH2, MSH3, MSH6, MSI1, MSI2, MSMB, MSN, MST1, MST1R, MTA1, MTAP, MTF2, MTHFD2, MTHFR, MTNAP1, MTOR, MTR, MTRR, MTTP, MUC1, MUC4, MUS81, MUSK, MUTYH, MYB, MYBBP1A, MYBL1, MYC, MYCL, MYCN, MYD88, MYH11, MYH9, MYLK3, MYO18A, MYO5A, MYO5B, MYO9A, MYOD1, NAA60, NAB2, NACA, NADK, NAV3, NBN, NCAM2, NCAPG2, NCKAP5, NCKIPSD, NCOA1, NCOA2, NCOA3, NCOA4, NCOR1, NCOR2, NCSTN, NDRG1, NDUFAF2, NECTIN4, NEGR1, NEIL1, NEIL2, NEIL3, NELL2, NEO1, NEUROD6, NF1, NF2, NFE2, NFE2L2, NFIA, NFIB, NFKB1, NFKB2, NFKBIA, NFKBIE, NFKBIZ, NHERF1, NHP2, NIN, NIPBL, NKX2-1, NKX3-1, NKX6-1, NLRP1, NLRP2, NMUR1, NOD1, NONO, NOP10, NOTCH1, NOTCH2, NOTCH3, NOTCH4, NOX1, NPAP1, NPM1, NPM3, NPRL2, NPRL3, NQO1, NR0B1, NR4A3, NRAS, NRG1, NRG3, NRIP1, NRK, NRXN3, NSD1, NSD2, NSD3, NSRP1, NSUN2, NT5C2, NTHL1, NTRK1, NTRK2, NTRK3, NUDT15, NUDT6, NUF2, NUMA1, NUMBL, NUP214, NUP93, NUP98, NUTM1, NXF1, NXPE4, NXPH2, OAS2, OBSL1, OGA, OGG1, OLIG2, OMD, OR11H1, OR4A47, OR4C46, OR4D11, OR5D14, OR5L1, OTC, OTOP3, OTUB2, OTX2, P2RY8, PABPC1L, PAG1, PAH, PAK1, PAK3, PAK5, PALB2, PALLD, PAPSS1, PARP1, PARP2, PARP3, PARP4, PASK, PAX3, PAX5, PAX7, PAX8, PAXIP1, PBRM1, PBX1, PC, PCBP1, PCDH15, PCDH18, PCDH20, PCLO, PCM1, PCSK9, PDCD1, PDCD11, PDCD1LG2, PDE4DIP, PDGFA, PDGFB, PDGFD, PDGFRA, PDGFRB, PDK1, PDPK1, PDS5B, PDZRN3, PER1, PGAP3, PGBD5, PGK1, PGM5, PGR, PHF6, PHF8, PHGDH, PHIP, PHLPP1, PHLPP2, PHOX2B, PIAS4, PICALM, PIGA, PIGK, PIK3C2B, PIK3C2G, PIK3C3, PIK3CA, PIK3CB, PIK3CD, PIK3CG, PIK3R1, PIK3R2, PIK3R3, PIM1, PIM2, PIM3, PIP4K2A, PIWIL4, PJA2, PKHD1, PKN1, PLA2G6, PLAG1, PLCB1, PLCB4, PLCD4, PLCG1, PLCG2, PLD1, PLEKHG5, PLEKHS1, PLK2, PLOD2, PLXDC2, PLXNC1, PMAIP1, PML, PMS1, PMS2, PNKP, PNRC1, POLB, POLD1, POLE, POLH, POLQ, POLR1G, POLR2A, POT1, POU2F2, POU3F2, POU5F1, PPARA, PPARD, PPARG, PPID, PPM1D, PPP1R15A, PPP2R1A, PPP2R2A, PPP2R3A, PPP2R5A, PPP4R2, PPP6C, PPTC7, PRAC2, PRAME, PRCC, PRDM1, PRDM14, PRDM16, PRDM5, PRDX6, PREX2, PRF1, PRKACA, PRKACB, PRKAG2, PRKAR1A, PRKCA, PRKCB, PRKCH, PRKCI, PRKCZ, PRKD1, PRKD2, PRKD3, PRKDC, PRKN, PROM2, PROX2, PRPF40B, PRPF8, PRR5L, PRRX1, PRSS1, PRSS8, PSG11, PSIP1, PSMC1, PSMD13, PTBP2, PTCH1, PTCH2, PTEN, PTGR2, PTGS2, PTH2R, PTK2, PTK2B, PTP4A1, PTPN1, PTPN11, PTPN13, PTPN14, PTPN2, PTPN22, PTPN6, PTPRB, PTPRC, PTPRD, PTPRK, PTPRN2, PTPRO, PTPRS, PTPRT, PTTG1, QDPR, QKI, QTMAN, RAB11FIP1, RAB35, RAB6C, RAC1, RAC2, RACK1, RAD21, RAD50, RAD51, RAD51B, RAD51C, RAD51D, RAD52, RAD54B, RAD54L, RAF1, RALGDS, RANBP17, RANBP2, RARA, RASA1, RASA2, RASGEF1A, RASGEF1B, RASSF6, RB1, RBBP8, RBL2, RBM10, RBM15, RECQL, RECQL4, REL, RELA, RELL1, RELN, REST, RET, RETNLB, RETREG1, RFTN2, RGL3, RGSL1, RHBDF1, RHBDF2, RHEB, RHOA, RHOH, RHOT1, RHPN2, RIC1, RICTOR, RIF1, RIMS2, RINT1, RIT1, RIT2, RNASEL, RNF139, RNF2, RNF213, RNF43, RNF8, ROBO1, ROS1, RP1L1, RPA1, RPE, RPL10, RPL11, RPL13, RPL15, RPL22, RPL26, RPL35A, RPL5, RPN1, RPS14, RPS15, RPS19, RPS26, RPS4Y2, RPS6KA2, RPS6KA4, RPS6KB1, RPS6KB2, RPSA, RPTOR, RRAGC, RRAS, RRAS2, RRM1, RRP1, RSF1, RSPO2, RSPO3, RTEL1, RTKN2, RTL4, RUFY1, RUNX1, RUNX1T1, RXRA, RYBP, S1PR2, SALL4, SAMD9, SAMD9L, SAMHD1, SBDS, SCEL, SCG5, SCMH1, SCML2, SCNN1A, SCNN1B, SDC4, SDCCAG8, SDHA, SDHAF2, SDHB, SDHC, SDHD, SEC23B, SEMA3C, SEPTIN6, SEPTIN9, SERP2, SERPINA1, SERPINB3, SERPINB4, SESN1, SESN2, SESN3, SETBP1, SETD1A, SETD1B, SETD2, SETD3, SETD4, SETD5, SETD6, SETD7, SETDB1, SETDB2, SF1, SF3A1, SF3B1, SFPQ, SGK1, SH2B3, SH2D1A, SH3BP4, SH3GL1, SHH, SHISA3, SHOC2, SHPRH, SHQ1, SHROOM3, SIL1, SIN3A, SKP2, SLC10A7, SLC16A9, SLC19A1, SLC22A2, SLC25A13, SLC25A37, SLC26A3, SLC27A6, SLC34A2, SLC35D4, SLC37A1, SLC39A6, SLC45A3, SLC47A2, SLC49A4, SLC5A1, SLC60A1, SLC66A2, SLC66A3, SLC7A8, SLC9A7, SLFN11, SLIT2, SLITRK6, SLX1A, SLX1B, SLX4, SMAD2, SMAD3, SMAD4, SMARCA1, SMARCA2, SMARCA4, SMARCAL1, SMARCB1, SMARCD1, SMARCE1, SMC1A, SMC3, SMG1, SMO, SMOC1, SMUG1, SMYD3, SNCAIP, SND1, SNTG1, SNX29, SOCS1, SOCS2, SOCS3, SOD2, SORCS2, SOS1, SOS2, SOX10, SOX11, SOX17, SOX2, SOX9, SP140, SPAG16, SPANXN2, SPATA31A6, SPATA31E1, SPATA6, SPECC1, SPEN, SPI1, SPIDR, SPINK1, SPMIP4, SPOCD1, SPOP, SPRED1, SPRTN, SPRY1, SPRY2, SPRY4, SPTA1, SPTLC3, SQSTM1, SRC, SRCAP, SRGAP3, SRP19, SRP72, SRSF2, SRY, SS18, SS18L1, SSX1, SSX2, SSX4, STAG1, STAG2, STAG3, STAT3, STAT4, STAT5A, STAT5B, STAT6, STEAP2, STIL, STING1, STK11, STK36, STK38, STK40, STPG2, STRN, STT3A, STYXL1, SUCLG2, SUFU, SULT1A1, SULT1A2, SUSD4, SUZ12, SYK, SYNDIG1, SYNE1, SYT1, TACC1, TACC2, TACC3, TACR1, TADA1, TAF1, TAF15, TAF1L, TAF4B, TAL1, TAL2, TANC1, TAP1, TAP2, TARBP2, TBC1D12, TBC1D28, TBL1XR1, TBX22, TBX3, TBX4, TBXT, TCEA1, TCF12, TCF3, TCF7L1, TCF7L2, TCL1A, TDG, TEK, TENM2, TENT5C, TENT5D, TERT, TET1, TET2, TET3, TEX12, TFE3, TFEB, TFEC, TFG, TFPT, TFRC, TG, TGFBR1, TGFBR2, TGM5, TGM7, THADA, THBS1, THRAP3, TIAM1, TIGIT, TIMM8B, TIMP3, TINF2, TIPARP, TKTL1, TLL2, TLN2, TLR4, TLX1, TLX3, TMEM127, TMEM132D, TMEM160, TMEM67, TMEM70, TMPRSS2, TMPRSS9, TNF, TNFAIP3, TNFRSF11A, TNFRSF14, TNFRSF17, TNFRSF1B, TNFRSF9, TNIP2, TNK2, TOE1, TOP1, TOP2A, TOPBP1, TOR1B, TP53, TP53BP1, TP63, TPH2, TPM1, TPM3, TPM4, TPMT, TPR, TRAF2, TRAF3, TRAF5, TRAF7, TREH, TRIM24, TRIM26, TRIM27, TRIM28, TRIM33, TRIM37, TRIM4, TRIM49, TRIP11, TRIP12, TRIP13, TRMT11, TRNT1, TRPM1, TRRAP, TSC1, TSC2, TSC22D1, TSHR, TSHZ2, TSHZ3, TSLP, TSPAN31, TTC16, TTL, TTYH1, TUSC3, TUT7, TYK2, TYMS, TYRO3, U2AF1, U2AF2, UBA2, UBAC2, UBE2T, UBR2, UBR5, UGT1A1, UGT1A9, UGT2B15, UIMC1, UMPS, UNC5C, UPF1, UROD, USH1C, USH2A, USO1, USP28, USP34, USP6, USP7, USP8, USP9X, USP9Y, UST, VANGL2, VAV1, VAV2, VCAN, VEGFA, VEGFB, VHL, VSIR, VTA1, VTCN1, VTI1A, WAS, WDCP, WDPCP, WDR36, WDR70, WDR90, WEE1, WHR1, WIF1, WNK1, WNK2, WRN, WT1, WWC3, WWTR1, XBP1, XIAP, XKR9, XPA, XPC, XPNPEP2, XPO1, XPO7, XRCC1, XRCC2, XRCC3, XRCC4, XRCC5, XRCC6, XYLT1, YAP1, YEATS4, YES1, YLPM1, YPEL5, YWHAE, YY1AP1, ZBBX, ZBP1, ZBTB16, ZBTB2, ZBTB20, ZBTB7A, ZC3H14, ZC3HC1, ZDHHC5, ZEB2, ZFAT, ZFHX3, ZFHX4, ZFP90, ZFPM1, ZFTA, ZFY, ZFYVE26, ZFYVE27, ZGRF1, ZHX2, ZIC3, ZKSCAN7, ZMAT4, ZMIZ1, ZMYM2, ZMYM3, ZMYND19, ZNF184, ZNF2, ZNF207, ZNF217, ZNF24, ZNF280D, ZNF292, ZNF318, ZNF331, ZNF384, ZNF396, ZNF436, ZNF438, ZNF471, ZNF474, ZNF485, ZNF521, ZNF593, ZNF608, ZNF618, ZNF620, ZNF703, ZNF708, ZNF710, ZNF729, ZNF750, ZNF75D, ZNG1F, ZNRF3, ZNRF4, ZRSR2, ZWINT
Column: 42003_2024_7293_MOESM4_ESM.xlsx-Supplementary_Table_S15-gene; 42003_2024_7293_MOESM4_ESM.xlsx-Supplementary_Table_S16-gene; 42003_2024_7293_MOESM4_ESM.xlsx-Supplementary_Table_S18-Gene

Paper: PMC11624270
